Source: Rummagene, which extracts columns of genes from supplementary tables. Genes are given as human symbols even where the study used another organism, and not in the table's order.

Genes (25): PAK2, MAP2K3, NFKB1, TNF, RB1, MAP3K1, DUSP1, MEF2A, TNFRSF1B, BID, IGF1R, FYN, GNAQ, IRAK1, NFKBIA, RAPGEF2, BIRC3, CASP7, PSEN1, TNFAIP3, BCL2L1, FOXO3, JUNB, TRAF2, TANK
Column: 1479-5876-3-45.nxml--Pathway
Caption: as professional APCs, has been evaluated in more detail according to their function (Table **II**)  Functional categories of genes differentially upregulated in HIV-VLPs-induced MDDCs. (+) 1.5-fold upregulation; (++) 2–5-fold upregulation; (+++) >5-fold upregulationInnate responseIL8CXCL1IL1aIL1bIL6CCL4IFNGPTGER4Adaptive responseEBI2ICAM1B2MReceptorsIL15RAIL18R1IL23AIL2RBFCGR2AIL7RCD83Growth FactorsCSF1CSF2Migration and HomeostasisCCR7FPR1SELECD44LTBRT-cell activation/polarizationCD40TNFSF9IL18

Genes (26): IL2RB, TNFSF9, CSF1, IL7R, CD44, GPR183, IFNG, CD83, IL18, FCGR2A, CD40, B2M, LTBR, SELE, IL23A, IL18R1, CSF2, IL15RA, ICAM1, PTGER4, CCR7, IL6, CXCL8, CCL4, CXCL1, FPR1
Column: 1479-5876-3-45.nxml--Pathway_1

Paper: PMC1360684
